Gene lists read by software from the paper's tables and supplementary files (Rummagene). Names were converted to human gene symbols, whatever the organism studied; row order is not kept.

Genes (68): ACTR3, ADD1, ANXA1, C3, C9, CAPZA1, CCT7, CD2, CD59, CD70, CD74, CEL, CLU, CNN2, COL10A1, COL14A1, CUZD1, DAG1, DDX5, DPYSL2, ETHE1, FARSA, FBLN2, FGB, FGG, FLNA, FN1, FUNDC2, G6PD, GPX2, GSN, IMPDH2, ITGAV, ITIH2, LAMA3, LAMB3, LARP1, LCP1, LIMS1, MVP, MX1, MYH11, NAMPT, P4HB, PDCD4, PLEC, PLS3, PRELP, PSAT1, PYCARD, RPL10A, RPS27L, RUVBL1, RUVBL2, S100A11, SERPINF1, SFN, SMG1, SPTBN1, SRPRA, STAT1, STOM, THY1, TJP2, TLN1, TPM3, TSPAN8, VASP
Column: v1.xml-Table_1-Gene

Paper: PMC3726273
